Paper: PMC11318028
Source: Rummagene, which extracts columns of genes from supplementary tables. Genes are given as human symbols even where the study used another organism, and not in the table's order.

Column: jz4c01774_si_001.pdf-0-State
Genes (14): RPS25, RPS13, RPS24, RPS23, RPS16, RPS5, RPS20, RPS26, RPS17, RPS19, RPS15, RPS21, RPS18, PSMD1
